Source: Rummagene, which extracts columns of genes from supplementary tables. Genes are given as human symbols even where the study used another organism, and not in the table's order.

Genes (6): GAPDH, IL10, IL13, IL31, IL4, IL6
Column: fphar-11-01019.nxml--Target_gene
Caption: primers used for amplifying were designed by Bioneer Corp. (Daejeon, Korea) and listed in **Table 1**  Sequence of reverse transcription PCR primersIL-6TNF-αIL-10TGF-βIL-4IL-13IL-31IFN-γGAPDH

Paper: PMC7371928
